Source: Rummagene, which extracts columns of genes from supplementary tables. Genes are given as human symbols even where the study used another organism, and not in the table's order.

Genes (266): ABCA5, PDZD8, DSTYK, PLEKHH1, SLC19A2, DNM3, LOXL4, FAS, LBH, MMD, GLIS3, RBM47, SEPTIN10, PMAIP1, DST, UNC13B, KCTD15, DYRK2, PARM1, COL4A2, MIA3, IGSF1, CDK6, GRHL3, MGLL, PHLDA1, ZCCHC2, COL27A1, JADE1, NLN, PAQR5, FZD5, SLC25A4, MTRF1L, GALNT1, MFAP2, LRRC10B, ACSL1, HBEGF, MAP4K4, PLXNA2, KIF21B, SESTD1, CLDN11, ABHD10, KCNK6, LIMCH1, ABRAXAS1, DOK4, LYN, STRBP, LYPD6, CTPS2, RGS17, MXD1, MSI2, SATB1, CMTM4, LEPROTL1, YPEL2, GATA3, TGDS, NHLRC3, CENPF, PERP, SOCS2, KCNJ3, FARP1, RAVER2, PRKAR1A, ALCAM, RAB11FIP3, LMLN, CELSR1, EEA1, TMED8, PRDM1, PAG1, SESN3, TSPAN2, RIMKLA, BACH1, TBC1D30, ZC3H12C, WWC1, CRACR2B, HOOK3, IRS2, PARP8, GDPD5, CHN1, SGMS1, BAG4, TMEM144, MPRIP, KLHDC8B, BNIP2, DUSP4, MBNL2, HSPA4L, MOSMO, P4HA2, ASAP1, ARHGEF7, MDM4, DHCR24, ENPP4, INSR, KCNMB4, IDH2, SURF4, ZBTB10, APBB2, TGFBR3, COL9A3, ITGA1, XPO4, MYO5B, DCUN1D2, TLR4, SOAT1, HS3ST1, ZNF395, RNF213, FYTTD1, SLC22A23, ONECUT2, MTF1, PMEPA1, PBX1, C8orf58, THBS1, PROX1, MYO5A, CALM1, TBX3, KLF12, ARHGEF26, CHD1, ZNF362, HAS2, EDEM3, ZNF697, NCOA1, MAP7D3, C3orf52, CEP43, PAK1, GALNT4, GRK3, MMAB, PAN3, SLC1A4, SPIRE1, SH3BGRL2, SLC4A4, HECTD2, CPEB3, KLF9, PTK7, PLXND1, CEP15, MFAP3, DAPK1, DUSP10, GOLGA7, ELK3, MEX3A, LRIG3, STX7, OSBPL3, NEK6, STAT1, SULF2, HOXA1, ACBD5, MAGI2, TMOD2, SPRY1, CBX5, KATNAL1, ADCY9, GLRX, CTH, GRHL2, SLC45A4, HOXD13, GPC4, KPNA5, HIP1, CAMK2G, CHIC1, SLC26A9, KREMEN1, EREG, PRKCA, ANGPTL2, KCNK1, SVIP, ARRDC4, NRP1, SLC35A1, HMGB1, CFL2, PPARGC1B, TMEM43, ANKRD44, BMP2, ST3GAL1, SIPA1L1, SEMA4G, ZNF532, RUNX2, GPR137C, MGAT4A, ARL4C, HDLBP, LIMS2, EGR1, CPEB2, OAF, LIPH, PPFIBP1, PIF1, FNBP1, LINGO1, B4GALT5, SLC40A1, PGM2L1, DNAJC10, KDM2B, FOXF1, LGR4, EDN1, PRKACB, HIC2, MTRES1, BACE2, SCD5, B3GLCT, PDE3B, DDX19A, UBR5, TRIB2, MAP3K1, FNDC3B, MYLK, LIN52, FOXP1, TUT4, MAP3K9, CPEB4, NUDT4, RCN1, DUSP7, TNFAIP3, ARL5B, GJB1, SLC26A2, WWC3, LONRF3, DUSP1, SLC7A11, GAN, SHROOM3, GRAMD1B
Column: 41598_2019_39200_MOESM3_ESM.xlsx-Arkusz1-Unnamed_1
Caption: to putative Snail-regulated miRNA/mRNA pathways engaged in early EMT (Table 1 and Supplementary Dataset **S3**)  Supplementary Dataset S3

Genes (265): FZD5, TRIB2, MFAP3, MAP3K1, HAS2, SLC7A11, SH3BGRL2, RAVER2, SGMS1, PRDM1, MFAP2, HIC2, TMOD2, PBX1, CHIC1, MTRF1L, PGM2L1, MYO5B, HECTD2, RAB11FIP3, GALNT4, TSPAN2, MPRIP, SLC22A23, DCUN1D2, YPEL2, KCTD15, ZC3H12C, FNBP1, PHLDA1, GOLGA7, BMP2, DNAJC10, DUSP10, LONRF3, CEP43, TGFBR3, SURF4, TGDS, ARL5B, MEX3A, TMED8, MAP3K9, BACH1, FAS, STRBP, IDH2, SIPA1L1, ZBTB10, MXD1, HBEGF, XPO4, LIMS2, HDLBP, KLF9, HIP1, SPIRE1, DAPK1, OAF, FARP1, KCNK1, MTF1, KATNAL1, NCOA1, ACBD5, CHN1, ASAP1, GLIS3, DHCR24, PARM1, CPEB4, LYPD6, PAG1, PLXND1, TNFAIP3, APBB2, GRHL3, ABHD10, SCD5, BNIP2, C8orf58, HOXD13, ARRDC4, KLF12, PLEKHH1, SESN3, LRRC10B, PAN3, HOOK3, SPRY1, UBR5, CALM1, GRHL2, FOXF1, SATB1, SLC26A9, P4HA2, ARHGEF26, GPC4, ARL4C, MBNL2, MMAB, GLRX, TBC1D30, ZNF697, ZNF532, C3orf52, ARHGEF7, IGSF1, PDZD8, MYO5A, MSI2, LRIG3, RBM47, FNDC3B, RUNX2, RNF213, LIN52, THBS1, FOXP1, PLXNA2, FYTTD1, MAGI2, DSTYK, PIF1, LYN, PAK1, PDE3B, DST, ST3GAL1, PRKAR1A, CDK6, KREMEN1, DUSP4, SOCS2, ONECUT2, COL4A2, DDX19A, GPR137C, EEA1, GRAMD1B, ZNF395, EDN1, ZCCHC2, UNC13B, KIF21B, PPFIBP1, MGAT4A, GALNT1, RCN1, SLC35A1, ENPP4, MIA3, OSBPL3, PTK7, EREG, B3GLCT, INSR, DNM3, CELSR1, ADCY9, CTH, PMAIP1, COL27A1, ACSL1, KPNA5, SHROOM3, MDM4, PRKACB, MGLL, COL9A3, ABRAXAS1, KCNJ3, NEK6, CPEB2, BACE2, HMGB1, TMEM144, LOXL4, EGR1, LBH, GAN, PRKCA, GJB1, CMTM4, JADE1, PMEPA1, PROX1, LIMCH1, HSPA4L, BAG4, CLDN11, MMD, KCNK6, SVIP, SULF2, SLC1A4, ZNF362, TBX3, NUDT4, PERP, ALCAM, MAP7D3, SOAT1, SLC4A4, ELK3, SESTD1, MAP4K4, SLC26A2, CBX5, TUT4, SEMA4G, CFL2, ITGA1, KDM2B, LGR4, KLHDC8B, HS3ST1, PAQR5, LMLN, B4GALT5, CAMK2G, NHLRC3, GATA3, CRACR2B, SLC40A1, SLC45A4, GRK3, ANGPTL2, NRP1, SEPTIN10, DOK4, DYRK2, MOSMO, HOXA1, KCNMB4, LEPROTL1, PPARGC1B, EDEM3, DUSP1, TLR4, WWC1, TMEM43, LIPH, SLC25A4, STAT1, CENPF, LINGO1, MYLK, SLC19A2, RIMKLA, CEP15, RGS17, GDPD5, DUSP7, NLN, ANKRD44, CTPS2, CHD1, WWC3, IRS2, CPEB3, STX7, PARP8, MTRES1
Column: 41598_2019_39200_MOESM3_ESM.xlsx-Arkusz2-ABCA5
Caption: to putative Snail-regulated miRNA/mRNA pathways engaged in early EMT (Table 1 and Supplementary Dataset **S3**)  Supplementary Dataset S3

Paper: PMC6377707
